Gene lists read by software from the paper's tables and supplementary files (Rummagene). Names were converted to human gene symbols, whatever the organism studied; row order is not kept.

Genes (24): ENO1, PPP2R1A, GPI, FMR1, ZNRD2, LDHB, HNRNPC, MDH2, PCM1, PRRC2A, CDK9, RAVER1, IQSEC1, FOXF1, DHX36, ENO3, ASF1B, CEP43, DHX29, EEF1G, RPS17, YBX3, CPS1, PRDX5
Column: 41419_2020_Article_2872.nxml--Gene_name
Caption: 6b and LC-MS. LC-MS results showed that some proteins could bind to ASF1B, including MD**2**  The results of proteome analysisASF1BMDH2FGFR1OPPPP2R1APRRC2ARPS17FOXF1DHX29SSSCA1ENO1PCM1PRDX5RAVER1FMR1YBX3HNRNPCENO3LDHBCDK9CPS1DHX36EEF1GGPIIQSEC1

Paper: PMC7449975
